Gene lists read by software from the paper's tables and supplementary files (Rummagene). Names were converted to human gene symbols, whatever the organism studied; row order is not kept.

Genes (1992): EGFL6 UXS1 CLEC1B CA11 NUDT2 GRB10 KLK1 FAM234B SIGLEC5 SMOC2 ARF4 PPID PCNP NMT2 XPNPEP2 DKK3 CRTAM LBP RAB2B CASP3 IDS CADM1 CASP1 HS6ST1 CD200 ACAN DSCAM KRT19 PRSS1 CD6 VCPKMT SOST GP2 GNPTG ANTXR2 F9 ASIP GUCA2B CCL22 PCYOX1 GMPR2 CTRB1 NID2 CDH5 IFNAR1 IL12B CCDC134 HP NFKBIE ABO PXN FCER1A SMARCA2 PADI2 CST5 PRR4 PDHX ACADVL IL20RA CREB3L4 IGSF9 ITIH5 ENPEP CAT NT5C3B PDCD1LG2 FXYD5 PNLIPRP1 ARSA PSG7 TLR4 SFRP1 NPTXR LY96 TNFAIP6 SDF2 ACAA1 LILRB1 RAB1A PTGR3 STC2 CLEC6A CHM BCAM IDUA RTN4IP1 SMOC1 MAPKAPK2 ADAM12 TEPSIN PRSS2 ADAMTS16 NLGN4X KIR3DL1 PSG5 MYZAP S100A2 TMEM132A KLRD1 ACRBP GSTA1 GLIPR1 NRP2 CRAT CETN3 A4GNT GALNT13 FLRT2 SERPINB5 TMEM132B INHBB GZMB LXN IGFBP7 LILRA3 DCTPP1 CES1 TFRC KAZALD1 IFNLR1 SIRPB1 CLSTN2 WFDC1 C1QL2 PVR CASP8 PSMD9 CYB5D2 CRISP2 ENTPD6 CHST4 LILRA5 SPARCL1 FGFR3 EDAR NOG GLIPR2 PAICS TREM1 IL6ST NTN1 LGALS7 SPINK7 LEPR PROS1 OLFML3 APOL1 MANSC1 RRM2B TWF2 PXDNL GLT8D2 OTC RELT SLITRK5 CSF2RB SULT1A1 GSTT1 KYAT1 JUND WFIKKN1 KLK7 STK4 NAAA AHCY EHD3 TYMP INSL3 NCR1 GLRX3 INHBC CFI CDHR2 PLEKHA7 CTSE RET LTBP2 MMP12 LAG3 TCN1 PLAUR CD101 GAS6 FCAR SBSN CNPY4 PTPRC SESTD1 PSG1 MCFD2 S100A13 PDGFRA KCTD5 LILRB3 NETO1 HGFAC TGOLN2 DNAJC6 VAV1 BPIFA2 KIR2DL3 CILP P4HB CLUL1 ALDH1A1 SUGP1 QPCT BPIFB2 LCN15 MAPRE1 LGALS3BP JPT2 DNAJB1 NEXN ESYT2 CD70 CPB1 PCDH9 NEGR1 FLII TNFRSF13B MYOM3 FCRL3 ADAM8 FGR FAM13A SWAP70 ERO1B NAPRT LUZP2 SERPINA9 SPINK6 GFER MGAT4B LYPLAL1 SMAD1 DPY30 PIANP MDGA1 CDH17 H6PD HEXIM2 PPIE CD28 TLL1 CDH6 ISG15 GAS1 ULK3 BPNT2 FLT3LG LPCAT2 TGM3 BTC MMP3 AXL DCTD DSC2 ATRAID CDA NRCAM TES ADAMTSL1 THOP1 HS3ST3B1 EBI3 CAMKK1 ADAMTS15 CNTN1 SEZ6L2 NOS2 IL15RA RGMA SIRPG APOD F13B DNPH1 PCDH7 SUMF1 GIMAP7 GALNT16 NRP1 C1S FGF2 SF3B4 EGFLAM SPINK1 MAPRE2 RABEP1 HMG20B IL10 MIA PIP PROCR EPHB1 DTD1 CD274 SUSD5 KLB ADH5 HMOX2 CRYBB1 GRN GP6 IL10RA TNFSF13B TNC INPP5B POGLUT1 SERPINI1 PTK7 APP FOLR3 CC2D1A NPTX2 CD27 POFUT3 ALAD GSTM3 SIRPA PLXNB2 SELP KLC1 ASAH2 ORM1 GSTO1 MFAP4 HBZ DLK2 REEP4 CLMP BCL2 APMAP SLIT2 ANG LHB CYTL1 PPP2R5A PSAPL1 UNC5D GCHFR CLPS FOLH1 CASP9 ANPEP CCN3 TOR1AIP1 SEZ6L VWF HAPLN4 PARP1 IGSF8 CCDC80 DUT RNASET2 CINP PPA2 FAM3D PDIA5 HYAL1 PSAT1 ENOX2 AOC2 NPL EPGN CST7 KDR CA2 LECT2 NPW CRTAC1 DEFA1 SYTL4 OXCT1 HSDL2 BCAN SPRY2 PCSK7 IFI16 TNFSF10 LDHB CCL17 MAPK9 ERBB4 AZGP1 FSTL4 PTPRB AKR7L CRADD TSPAN15 CAPG DPP6 GLRX F10 IL10RB ATG4A SCGB3A2 LGALS1 CXCL6 FCGR2A REG4 FBP1 CREG1 ANXA11 SIAE SERPINB8 NFASC CD276 AMIGO1 MYBPC1 DNAJC21 KLK14 TEF ADIPOQ KNG1 ADGRG2 NELL2 B3GNT2 DDI2 SLITRK4 CNTFR SNX8 METTL24 EPB41 ITGB7 KRT20 PHLDB1 ADAMTS1 TPK1 VSIG10L VSTM2L IL7R MINDY1 B4GALT7 TCN2 MARK3 GPNMB ZP3 BOC TIMD4 GCLM FGFR2 FAH C2CD2L METAP1 BDNF CCDC50 LRP11 DCBLD2 CCM2 TNFRSF6B PECAM1 ENPP7 CCL16 TTF2 ANGPT2 PGLYRP1 COL10A1 FAS PLA2G2A GFAP FOXO1 PENK IFNL1 IST1 PEBP1 GNMT ASRGL1 PSMD5 DPEP1 BMPER TGM4 C6orf58 SRPX CD58 OMG FNDC1 ACP5 PREP PDLIM1 TRIM5 CCL28 LRRC37A2 PSAP PPIL1 LAMA4 OBP2B NPDC1 B3GNT7 IL18R1 NID1 APOBEC3G MPG SPP1 BDH2 MAPK13 DPP7 IL1R1 CELSR2 FCN3 DTYMK ITM2A PTEN NOS1 SERPINB6 CBLIF LGMN SPON1 APOB EBAG9 THBS4 IL22 COL6A2 ENO2 POLI KRT5 CTSZ AKR1B1 ALDH3A1 IGFBP4 PLXDC2 TXNDC5 LDLRAP1 SLAMF8 HDGF CBS PTN OCLN PDGFD SORD MCAM MOCS2 ADGRD1 SV2A PRKCSH NFKB1 EPHA2 NTRK3 CPXM1 CTRL ALPG KIR2DL2 NECTIN2 CD79B TMEM9 APOBR CEBPB HTN3 DEFB104A CPLX1 ESS2 SPINT1 MMP9 CFHR3 ROR2 SCGB3A1 AFP GSTZ1 XCL2 MMP8 ISLR2 DNAJB6 CD59 TGFB2 DLK1 FKBP7 AOC3 YWHAB UROS C7 TREML2 LGALS8 UPP1 RCAN1 SPINT2 REG3G VMO1 PRG2 PTPRM VWC2 PLEKHA1 ACP6 KLK8 CTSD PI3 ST3GAL1 PHEX CA13 PRELP NPPA CCS ECHDC3 SIRT5 ANXA10 ROBO4 ERAP1 USP15 LGALS9 IL16 NUB1 RRM1 STXBP1 HHIP MASP1 ACE SH2D1A VTI1A STARD5 PLA2R1 SIGLEC6 RGS18 BIN1 PLTP CRACR2A EIF2AK2 WWP2 CD33 CLINT1 NCF1 RNASE3 RLN2 KLK3 GRAP2 SPINT3 MMUT CDKN1B XXYLT1 CFP ECH1 PTGDS SUSD2 LSAMP TPPP3 CD207 SUMF2 CTF1 PPIC CADM3 CFD CSPG4 ANGPTL4 GALNT2 RNF149 MTUS1 CEACAM5 PCSK9 PRDX6 ELOA RCN1 WASF1 MARCO PTPRN2 DNER SGSH SERPINF2 CSRP1 PDCD6IP PGM1 FER CPLX2 NADK ANKRD27 MUC2 C1QA AARSD1 UBXN2B EFEMP1 TNN IDI1 MGAT1 FGL1 CA3 TGM2 MAGI2 PSMB1 TIGIT SIGLEC9 EIF2AK3 DSG3 ITIH1 ENO3 GPA33 MSLN B3GNT8 MCEE RSPO3 ITGA11 CMC1 IL20 DNAJB4 RSPO4 DKKL1 ADA NSFL1C CD4 SLITRK1 CHMP6 CCL8 SDC1 ADAMTS4 EPHB4 PLA2G1B FCAMR ENPP6 CDHR5 MDK FRZB RECK AP2A2 ABHD14B CCL4L1 TLR2 RNASE4 AMIGO2 VOPP1 NT5C3A GRHPR DNAJB14 CHST15 CLU NCAM1 PSRC1 PZP NUDT16 LRIG1 LIF RNASE10 PLSCR3 NMB HPSE SIL1 VEGFA SERPINB13 SNX15 TAGLN2 ADGRE1 ADM FTL TNFAIP8 RPA2 TAPBPL PROK1 BNIP3L TREH LRRC38 COL3A1 HAVCR1 HIBCH C1R SMTN SNAP29 GLB1 TPST2 SAMD9L CD226 SDK2 POGLUT3 VEGFC BMP10 S100A11 CEP170 INSL5 LAIR1 SMPD1 CGREF1 AKR1A1 MXRA8 GPX7 IGFBP5 ECI2 ADH1A SH3BP2 PFKFB2 APEX1 RBP7 CD36 SVEP1 TDRKH TDP1 ALCAM FGF23 LTA4H KRT18 HAVCR2 TSPYL1 IFNGR1 RPL14 IBSP OPHN1 TAX1BP3 SPRR3 KLK13 TRIM3 IL1RAP FAM3C APOA1 IGFBP2 ASPH GSR PACS2 PLXNA4 CD300C PMM2 CD300A NT5M KYAT3 BOLA1 CD109 S100A16 CANT1 CCL5 SMPDL3A SERPINA1 OSMR DNMBP CPTP NCAM2 VIT SCRN1 CLN5 SECTM1 MAMDC2 SFTPA2 MBL2 GSTM4 SPACA5 IL34 ZPR1 LRP8 RETN AXIN1 COL5A1 PRSS27 TNFAIP3 BPHL PTS APOH AKR7A2 TNFSF13 IL33R G6PD CHKB NUCB1 VIM NPNT CPVL COL2A1 POSTN PECR PODXL LACRT AHNAK BSG RGMB MRC2 PTX3 PPP1R14D ADGRE2 ACRV1 MCEMP1 REXO2 PON1 ACADM WFDC12 AGRN ALDH3B1 S100A14 POF1B LEAP2 CFHR4 ADAMTS8 SDSL MATN4 GPC1 TARBP2 TFF2 PXDN SPATA20 NCAN HS6ST3 CCDC126 CALB2 RNASE6 LRRN1 TTN GBP2 MYDGF HDGFL2 AGR2 BRAP HSP90B1 FES KLHL41 KIR2DL4 NFU1 SCLY CD2AP DARS2 ICAM5 CFH SMAD3 CLEC12A SCAMP3 ADGRF5 ACP1 ENG NECTIN4 IL13RA1 F5 LRRC25 IL17RA ITGA2 FABP6 NT5DC3 TNFSF12 PSME1 FLT4 PCDH1 WIF1 DIPK2B ADAMTSL5 NCS1 CD40LG CDHR1 GOLM1 ACADSB FGG FUT3 CAMP CTRB2 GGPS1 PRTFDC1 MPST USP28 PLCG2 CXCL5 SDHB IL31RA PEX14 CPPED1 GPR15LG PIR GP1BA CD84 IL18RAP TNFRSF11A B3GALT6 FKBP4 LPO ACAP2 F2R SUMO3 CD5L VWA1 SIGLEC10 ATP5IF1 AK1 PSME2 GFRAL RRM2 FGFBP2 OPLAH S100A7 TBCC IQGAP2 SRA1 SEMA4A PLAU GRAP MCF2L HBEGF CRNN LY6D GBP1 ITIH3 SERPINA11 ANXA5 IVD ANXA1 NAPG CD160 GALP CDC27 HGD ANXA7 THSD1 MYOM2 MATN2 GPIHBP1 LGALS3 GLTPD2 RAB22A HSD17B14 EVA1C CNN1 TLE5 ZBTB16 C1QC GBP4 PIGR LPA HEXB POLM CST1 PPT1 UCMA CXCL9 FOLR2 B4GALT6 NQO2 IMPA1 MZB1 TMEM190 LTBP3 BMP7 TSPAN8 PDLIM7 TNFRSF1A CRYGD LAT2 PDLIM5 TNFSF14 S100A6 SEL1L AGXT NIT1 WASHC3 CEACAM19 SGK3 NUDT5 MYBPC2 EGFR C6 SERPINE2 DBNL GRP INSR MMP13 DNAJB12 FKBP2 NEO1 CHRDL1 LRTM2 ADGRB3 ICAM1 ARL3 POR PRXL2A UROD CDH1 FASN STX8 CEL MSMP ADH7 CRYZ AGT HADH SCGN ST6GAL1 GIT1 RTN4R NDE1 ICOSLG CDNF TCL1A LIPF UNC5C PRSS53 SLC27A4 PF4V1 EFNB2 CD38 B4GALT2 LRRTM4 CTSS TNFRSF17 FCRL5 PDGFRL LARGE1 MILR1 C1orf116 RAB31 SEPSECS PTPRK ACHE PDLIM4 CD55 ART4 PRND TOP2B IL1RN SNCG BCAT1 AP3B1 ADAM15 GFUS NELL1 RNASE2 PCDH12 PLXNA1 MAN1A2 LAMC2 UBLCP1 SCO2 SHBG CRELD1 CCT5 PLCB2 KIRREL2 BAIAP2 MMP1 TGFBI GPR37 IGF2R GGH IFI30 APBB1IP RABGAP1L SEMA6B OGN CD200R1 ECI1 RAB6B SUOX CD7 FN1 SEPTIN8 FXN CCL20 TSTD1 ABLIM3 GPCPD1 CTSF CD72 ERAP2 HNMT TIMP2 TRAF2 CPQ PKDCC PTGES2 SERPINB4 IGLL1 RPE MYOC PRCP FSTL1 MX1 EXTL1 GAA DLL4 IFNGR2 MAP1LC3A CHST11 PPP1CC APCS GCA UGT1A6 TK1 FAIM F11 C3 ALDOC HS6ST2 SHPK APLP2 TNFSF15 BLVRA FCRL1 CARHSP1 CLIC5 APOL3 PTPRS DCN AIF1L MXRA7 CD46 GFRA2 CYB5R2 IGSF21 F2 HEG1 FCRL2 FBP2 LRP12 SLC4A1 IGBP1 C1orf198 SIGLEC7 PRSS22 GNLY ARB2A TIRAP AHSG ENTR1 CRYBB2 VSIR SERPINA4 PMVK FCN2 GZMH HTRA1 GSTT2B ADA2 FCRLB BST1 CHST12 FABP3 RBPMS2 CDCP1 REG1B ACY3 MERTK BMP6 EPO FUT5 BLMH ANXA2 RBP5 CYRIB CCL7 PDE4A C1QTNF5 LAP3 FSHB HOMER2 CCL14 TMPRSS11D TSC22D1 GRIK2 CD5 CDH2 RNASE1 PEAR1 SERPINA7 SCUBE3 CHL1 ST8SIA1 FABP1 CAPN2 CYB5A GGCT LGALS2 KIR2DL5A PPA1 ADAM22 AMY2A UNC5B MMP10 ASAH1 CHI3L2 CHRD CEACAM8 LCN2 PCSK1 KPNA6 EGF CD14 NMRAL1 PCBP2 ICAM4 CGA RBP1 VTA1 CPB2 LSP1 EVL GLCE FOXJ3 COMP ERMAP DRC8 C2orf69 C5 EDA2R CHST9 CNTN2 PLAAT2 NHERF2 REG1A PKD2 CRYM SULT1A3 FURIN FCN1 C1QTNF6 LGALSL LY75 ETFA ST8SIA6 VSIG4 WFDC5 PGLYRP2 THBS2 ELMO1 TXNDC15 NT5E CCN2 ATRN GDNF DDHD2 IL6R LAMP2 NUCB2 SLAMF7 FAM171B CD83 MAX ITGB2 HEXIM1 RNPEP EDDM3B NAGLU UBASH3B CPA4 VEGFD SHANK3 MPO PHPT1 UMOD NPPB SPINK8 RFESD LAIR2 B4GALT1 CST3 GGACT LILRB2 DAPK2 TMEM132D ACVRL1 NTF3 ITIH2 CPN2 CRLF1 IL36G ADGRG1 LCT ENGASE CEACAM21 FLRT3 AKT3 SERPINA3 STAMBPL1 LTBR KIT NFE2 SAR1A RIPK2 TFPI2 PTHLH SPINK2 ACAT2 TNFRSF21 NME2 CIT TSSC4 RPS6KA1 LEP SDCCAG8 ADSS1 SLC39A14 TFF1 CBLN1 PLCG1 SCARF2 GPC5 UBE2F PKP2 SYK LIFR FHIT BCL2L15 MEPE GFRA1 IMMT CHGB WWOX CPXM2 ANKMY2 CXCL13 GRPEL1 C1QTNF1 NDST1 SOD3 LOXL3 ATXN2L ARSB SERPINB9 IL27RA GUK1 ACYP2 TACSTD2 IRAG1 FKBP1B ERP29 IPCEF1 TIGAR STX7 GLA CALCB ARL2BP AMY1A BRSK2 SH3BGRL2 FADD ADH1C CD302 ST6GALNAC6 SETMAR TF ANGPT1 EHBP1 SERPINH1 HDHD3 USP8 ESM1 BGN SELPLG DBI SNX18 ADH4 CPZ PEPD TXNL4B ESD EPHA10 SPINK4 SRI TIMP3 PROC PLA2G12B TSG101 CA8 DTX3 SLITRK6 AMY2B PM20D1 LYZL2 TAFA5 NPHS1 AOC1 ARG1 DLL1 SLITRK3 IL12RB1 CCL25 SNX2 TLR1 CA10 PILRB OLFM2 ECHS1 ARL4D ITPA IGFLR1 IL18 PAXX F8 CD8A CNP LILRA6 LILRB5 CST2 CD177 CRIP2 OAF PNLIPRP2 TNFRSF9 SMAP1 HSBP1 ACYP1 CNPY3 IGFBP1 SEC31A PKN3 EVI5 SHMT1 KCNAB2 GSTM1 ARRB1 APOA5 IGFBP3 CEACAM20 DCLK1 FARSA SPOCK2 TCEA2 MFGE8 A2ML1 ECM1 BLNK VTI1B IGF1R SEMA3E CTSO IRF3 ARHGEF25 SEMA3C OSCAR CLEC4A ITIH4 RAB21 COL6A1 DPP4 SERPINI2 FJX1 MAPK12 CROT LZIC KITLG SERPINA12 DNM1 CNRIP1 PADI4 ADI1 FBLN5 WFIKKN2 TBC1D23 GKN2 DDT FCGR3A CHI3L1 HEBP1 HK2 S100G DAPP1 COQ7 SAA2 SARS2 ACOX1 NTNG1 PODXL2 UGT1A1 IL5RA LYVE1 FGFBP1 VSNL1 CSGALNACT2 KLK11 APOC1 ALDH5A1 PCSK2 CCL3L1 ASGR2 FAM3B LRP4 IGFBPL1 MUC13 OGA ENTPD2 NLGN1 MPPED2 TNFRSF11B MANF IL17C CTSV TNR MEGF11 LCAT CCL18 VSIG10 RASSF2 SAA1 CXCL1 PATE4 PRAP1 IL17D CCND2 DSG2 NAXE STAT3 MTRF1L LAMB1 SH3GLB2 KIR2DS4 CA5A ISOC1 FOXO3 PRKCA SIGLEC8 PTGFRN SEMA7A CRABP2 CASS4 NAGK VPS26A PROK2 CCL15 HIP1 SNX9 KYNU AAMDC TBCA NSF NQO1 NAGPA XRCC4 EPHX2 PDCD1 CNDP1 PDZD2 MAGED1 PHACTR2 UGDH BTD FCRL6 CD300LF NAP1L4 CPNE1 MME IL36R ITPKA MTHFS KLKB1 SAA4 COMT SAT2 DKK1 MAN2B2 FABP5 ARFIP1 MDH1 CA4 CDON FLT3 LZTFL1 DKK4 AGFG1 B3GLCT OXT STAB2 SNUPN FUT8 CR2 GM2A TRIM25 APOE FABP2 IFIT3 EPHA4 AMOTL2 FTCD NFATC1 IL2RB FCGR2B TNFRSF10B M6PR PBLD SERPINB1 HGF ZBP1 FKBP5 CD74 ENTPD5 KIAA1549L GC DCC CALCOCO2 EPPK1 PRDX3 CNTNAP4 GDF15 TNFSF8 C1QTNF9 LRPAP1 SBDS ACE2 HPGDS HAPLN1 MUC16 GSTP1 SIGLEC12 MTHFSD EGLN1 ODAM GLRX2 CCL3 EIF1AD SSC4D TTL PRSS57 CCL27 CLEC4D PLA2G4A MSMB NPTX1 TP53I3 EFNA1 IGHMBP2 DEFA5 QSOX1 FCER2 EPHA1 TMPRSS15 LILRA4 LEFTY2 CNTN3 CD209 ITGB6 CNTNAP2 ADAMTSL2 DYNLL2 ITGAV C8G SAXO6 FCMR TEC CCN5 PCOLCE FCGR3B BANK1 KL TPI1 HAGH FIS1 PPP1R14A LCP1 APOF CCL11 DRAXIN EFNA3 TNFRSF1B RAD23B COCH RNF43 SNX1 FABP4 CTSB PTPRZ1 SERPING1 PSMB4 MANSC4 THYN1 GNAS XCL1 TEK QSOX2 THPO FAP MTIF3 TMED8 ROBO1 CCNH CRYZL1 PON2 SERPINA5 CTHRC1 VNN2 GZMK PSTPIP2 PNP MGAT2 DNAJB9 TACC3 SERPINF1 C1QTNF3 KLK15 CFHR5 ATXN3 FABP9 SULT2A1 PAMR1 EPS8L2 DPT CTBS C1GALT1C1 S100A12 NT5C EMILIN3 CRISPLD2 PILRA COMMD1 COLEC11 HDGFL3 CACNB3 CXCL12 PIN4 LAMP1 ERN1 GREM1 CXCL11 MEP1A MRC1 HRG S100P CD48 ENPP5 CD244 SPTLC1 VTN VWC2L CNTN5 TMEM25 YOD1 TIMP4 MST1 THBD PLAT IGDCC4 NMRK1 CCL23 IL22RA1 CLGN DHRS4L2 PGLYRP3 DLG3 TBCB CCL13 PLXNB3 TGFBR1 FGFBP3 ANXA4 KLK10 C4BPB CHRDL2 SLITRK2 FH GCNT1 TEX101 NBL1 GCKR SEMA5A LIPN VSIG2 LGALS4 NMI MAPK8 MGMT HSPA2 LRRC15 LCN1 APRT HPCAL1 HTATIP2 SERPINA6 VAV3 PGLYRP4 ITGB5 SIGLEC1 RARRES1 CLEC4C IGLON5 SYAP1 KIR2DS2 MMP7 HSPG2 UBE2L6 CD93 RSPO1 CEACAM6 CA1 GHR MAN1C1 ATXN10 MAP2 CST4 TPM4 ARHGAP45 PLXNC1 LILRA2 NNMT CTSC GALNT3 MANBA AKR1C4 IDI2 ADAMTS13 CCL21 ZG16B ALKBH3 MET ENAH WFDC2 SLAMF6 VTCN1 LYAR GATM ADAMTS5 CXCL8 CSF2 PIK3AP1 KLK12 CLEC5A MIF GMPR FASLG CCN4 NTM ZYX TRDMT1 MYORG KLK4 SFTPB TBC1D17 PSG4 CBLN4 IL19 TESC SFTPD IL1R2 PTPN9 MINPP1 CELA2A IL11RA EDN1 DTD2 VAMP8 VCAM1 PLEK THG1L CSF3 CFL2 CD22 EDIL3 LYSMD3 RPL12 PON3 SORCS1 PAM XG ANGPTL1 GPR158 ROR1 IDO1 CMPK1 RAB11FIP3 PTGR1 CHGA EDA DEFB4A ARHGAP25 ITGAX ITGA6 SCARF1 CLEC11A FGF5 FAM20A PFKM PPP1R1A ADD1 ELANE SCARB2 SFRP4 CPOX GNPDA1 HBQ1 S100A4 PRTN3 SCG2 CPE AMBN IGFBP6 ERI1 GNPNAT1 LYPD3 KIR3DS1 LAYN CNTN4 TBCE RTP4 PRKG1 CA6 SHH ADH6 SLAMF1 SRL CHMP1A RARRES2 COL6A3 AZU1 CPM CLEC10A KLRK1 PDGFRB F7 STIM1 PPCS CSF1 ASPN MGP IL12A LDHA PPME1 FCRL4 KLRB1 TAGLN LYZ SEMA3G SELL PAEP
Column: sfag389_supplemental_file.xlsx-S1_Instruments-Unnamed_2

Genes (1615): CRADD KLK1 DCTPP1 EPHA2 ECH1 LECT2 GDNF IL12B CASP8 NUB1 TMPRSS15 GBP2 ST8SIA6 SCGN MPO ADH5 HYAL1 GBP4 SIAE NPL SLITRK1 F7 DPP4 LEAP2 CCL14 SERPINA5 CBS DAPK2 S100A16 PLAT GFRA2 CC2D1A PLA2G2A FNDC1 SERPINA6 PTX3 LPO PGM1 IL22RA1 MGAT1 SMPD1 DTX3 COL5A1 SLITRK2 GLIPR2 GSTM4 COMT NSF CFHR4 TEF SEMA7A WFDC1 MAN1A2 PDIA5 PRR4 IL36R BDNF PXN NECTIN2 TACSTD2 OXT ISLR2 ERMAP ADAMTS4 ALDH1A1 FCRL1 VWC2L APOL1 SERPINF1 PLCG1 HIBCH MGP CD79B ZBTB16 PLAUR ITIH1 VEGFA CSF3 RPA2 SPON1 USP28 LCAT FCAMR FGF2 F10 AARSD1 PSTPIP2 NHERF2 TBCE FABP4 CBLN4 PCOLCE FABP3 PTGR3 SERPINI2 DCTD ARL3 SLAMF7 S100A4 GGH CRYBB2 MAPK1 LAIR1 STX7 EFNB2 AMIGO1 UMOD GSTZ1 PAM DUT CD177 HIP1 ATL1 ADGRE2 DBI FTCD BTD CD300A NFE2 DPEP1 MUC16 CXCL1 CPXM2 CPOX CD2AP UXS1 CD276 AMBN PTPRM SNX1 CRTAC1 GIMAP7 SUMF2 LILRA2 MILR1 CDH1 CES1 SLC27A4 CDC27 EIF2AK2 SHH STK4 PTPRS TXNDC15 MYOC SYAP1 CLEC4C SMOC1 CCN4 CNTN3 PTGFRN PNLIPRP2 TK1 CD6 GAS1 ENOX2 AHSG FOLH1 FXYD5 HBZ PATE4 TRAF2 UNC5B SYTL4 ASAH1 TNFSF15 IGFBP5 CDH5 SERPINB5 CAPG A2ML1 TGM2 ERBB4 CXCL8 CA5A GLRX2 MEGF11 RBPMS2 FGF23 CCL23 GALNT3 CCDC80 C1QC LACRT MIF PSME1 NDST1 FN1 ADAM12 IL17D TLR1 GAA UROD STXBP1 CA4 AMY2A STAB2 DKKL1 FLRT2 ENTPD6 TNFRSF6B DAPP1 CCT5 PLXNA4 FGFR3 INSL3 MAPKAPK2 CNTNAP2 PON1 CARHSP1 SIGLEC6 IL34 VSIG10L FKBP5 SUMF1 LIPF ITGA6 ADIPOQ IGFBP4 LZTFL1 ARG1 PTGDS CLEC4D CLPS LRPAP1 ADGRG1 TLR4 ITGA11 TTN CLGN PTK7 CHKB PXDNL TRIM25 KLK14 CD5L OXCT1 CD72 FCRL3 ERAP2 RGMB SPARCL1 CPB1 SHBG NIT1 CRACR2A PTPRK MMP7 CR2 C1QL2 SPINK1 CCN6 SERPINB1 AOC1 IGFBP2 HS3ST3B1 GP2 EDN1 MCF2L CLIC5 GNPDA1 IL16 LAMP1 CD55 CHM KIR2DS4 FKBP2 PLXNB3 CPNE1 BIN1 GRHPR ERP29 MMP9 CD244 LPA NDE1 DLK1 IFI30 IMMT BAIAP2 FSHB RAB31 ULK3 CD36 RRM2 PRG2 MYBPC2 GSTM3 NBL1 ENPEP SCGB3A1 CEACAM8 PAXX SV2A ADAMTS1 RLN2 HEXIM1 CD59 LGALS1 STIM1 IL13RA1 KAZALD1 AXIN1 CRIP2 FABP6 BRAP PDCD1LG2 ITPA CD27 MANBA TXNDC5 FGF5 TNFSF13 FABP2 GNPTG METAP1 PIGR SIGLEC7 LAP3 PRTFDC1 GRB10 TIGAR DRAXIN SERPINB9 ANG FLT3 PFKFB2 PVR HGF TFPI2 TSSC4 OBP2B KLK4 TARBP2 ANPEP TTL TTF2 AXL SERPINH1 CFD RARRES1 SGK3 FCGR3B TBC1D23 EPHB1 IL10RB GMPR2 MAGI2 RFESD PXDN PLCB2 ADAMTS13 HSDL2 CPE MANF OGN IGLL1 ITGB6 RRM2B IL27RA CCL11 PSG7 PCSK7 CD14 WFDC2 NEU1 ADGRE1 C4BPB MATN2 MTHFS KLB CTSC DSCAM NT5E MUC13 FRZB CLEC12A S100A12 GPC1 FAM3C APBB1IP CDCP1 TMEM25 ICAM4 INSL5 TNFRSF21 AMIGO2 PLA2R1 ACP1 PPID SLIT2 PSG5 INHBB TNFSF14 CST1 MAX MANSC4 POLI PIK3AP1 SETMAR DNER NUCB2 BTC PKD2 PRG4 ELMO1 PCSK9 MTUS1 MARK3 RNASE6 ADGRB3 TNFSF13B CELSR2 DKK1 PMM2 RRM1 CSPG4 NEGR1 ATXN2L MMP3 MYDGF CPLX2 APOA1 CD46 FCGR2B SDF2 ERI1 ORM1 BNIP3L LAYN SNX18 BCAT1 ODAM MTIF3 RAB11FIP3 DEFB104A AK1 PEAR1 C1QTNF6 SERPINF2 CD33 PDE4A FES ROR2 EHD3 CBLIF SIRPB1 C1orf116 MGAT2 CD58 C1QTNF9 PIR NELL2 FABP5 SFTPA2 LSAMP CPPED1 TGFB2 SIGLEC1 PODXL NFKB1 IL19 ZPR1 PRND FGFBP2 PODXL2 LY75 FGR NAGPA ACYP1 EPS8L2 XPNPEP2 ROBO1 MBL2 DNPH1 CNPY4 ENPP5 GFRA1 OLFM2 IL31RA TIMD4 FER NFKBIE GPNMB SCARF2 RAB2B SMAP1 LAG3 UNC5C IL7R OPLAH CHMP6 PTPRC MSMB CCL18 LILRB2 LEPR FCAR FCRL6 CD83 KLC1 HHIP LRIG1 PHLDB1 C5 ATP5IF1 IL36G VWC2 NPHS1 FADD RGS18 GPA33 ST8SIA1 LCP1 CCL25 MSLN CSF2RB SERPINA9 GATM FAP MYOM3 FGFBP1 TNFSF12 CA3 CTSF RBP7 LYAR PADI4 SNCG NMT2 SGSH ADAMTSL2 TGFBR1 MDH1 GGCT LCN1 PAEP CD38 CHRD DLK2 SERPINA11 CRELD1 SULT2A1 EXTL1 AGXT WASF1 ATRAID GM2A LTBR UGDH HGD CRNN INHBC ECM1 LIFR SSPN TNFRSF11A PGLYRP4 NCF1 ELOA ECHDC3 DSG2 PIANP ASAH2 IL1RN SPINT3 NCAM1 KLRD1 CDON IVD S100A2 CD101 SPINT1 VSTM2L GLA TP53I3 NT5C NETO1 PZP CFI DSG3 DNM1 LSP1 PLSCR3 CEACAM21 CNPY3 BCL2L15 UROS SERPINE2 AMOTL2 IDO1 ANXA7 SDSL IPCEF1 RSPO4 JPT2 ATG4A ACP5 RNF149 KLRB1 TYMP SCLY CREG1 NUDT5 CRISP2 MGMT FUT5 TSPYL1 SEC31A SPINT2 ADAM15 PRELP PILRA ENO2 C7 SAMD9L ADAM8 FCER2 ASIP S100A11 CCN3 FKBP1B LZIC GMPR HRG ACOX1 NOS2 KYNU HGFAC TGM4 APCS MSMP NT5M TOP2B ADH6 COMMD1 WIF1 KLK11 CCL20 MYZAP PROK1 FCN2 GFER AZGP1 ANXA4 VWF TIGIT ETFA IFNLR1 IGSF21 PEX14 AMY1A GSR TMPRSS11D NAGK TESC ANGPTL4 ADGRD1 WWP2 PPIC ZP3 ATRN CALB2 CSF2 PDLIM5 TIMP4 PTGES2 HSPA2 NCKAP1 CNP SRA1 NRP2 C1QA KCTD5 CLEC4A ASPN CD300LF SUMO3 PDGFD CNTNAP4 DKK3 CD160 FCRL2 S100A13 ECI2 CLEC10A PRDX3 CPB2 TMEM9 CPLX1 MFGE8 IQGAP2 PDGFRA VTCN1 SERPINB8 EPHX2 VAV3 CINP WFDC5 CELA2A FABP1 ARL4D NCAM2 TMED8 CCDC134 GALNT2 GHR BRSK2 OSMR C3 ENTPD5 PSMD5 SIGLEC10 CD84 SCO2 TBCB APLP2 MAP2 ICOSLG ITGA2 SMOC2 GSTP1 CILP RNF43 NSFL1C MEPE ENPP7 RET EVI5 THBS4 MAGED1 SUSD5 IRAG1 GNMT CD70 KYAT3 PRSS53 PAMR1 FKBP4 PLXDC2 EHBP1 CCL27 PON3 SCRN1 MCAM NFATC1 PPP1CC MAPK9 ISOC1 MERTK SRPX ABO FGFR2 EIF2AK3 LDLRAP1 PLTP VCPKMT IFNGR2 BGN ADAMTS15 CEACAM19 S100A7 C1R PPIL1 CRLF1 KLKB1 LOXL3 CA11 HEG1 ARRB1 SBSN FCRL4 GCHFR UCMA ENAH FKBP7 GDF15 IGFBP3 FJX1 AAMDC SBDS SNX8 TRIM5 NOS1 TPK1 GIT1 DEFB4A LAMB1 BMPER FAM3B CDHR5 LAMP2 LRP11 VEGFD DPP6 CLEC5A CDH6 PROCR APEX1 COMP VMO1 LAIR2 ZBP1 PECR DNAJC21 PMVK ANGPT1 C6orf58 SCAMP3 ITIH5 SDK2 TNFRSF10B CGA PSAP NFASC CHRDL2 BOLA1 XRCC4 LBP SMAD3 CCL16 NPTX2 TLL1 TNFRSF9 STAT3 GLRX3 CD74 PILRB APOL3 SERPINI1 RABEP1 NLGN1 GCNT1 GRAP2 PRDX6 MOCS2 LGALS4 PRAP1 GPC5 LILRA4 CCS PHEX APOD RCN1 S100P LYVE1 DTD2 ACAN IGHMBP2 MAN2B2 C1QTNF1 LRP4 MRC2 SPACA5 BSG ACYP2 ACADSB FBP1 ENTR1 AFP HSD17B14 CTRB2 FOXO1 FURIN THPO SNAP29 BPNT2 HEBP1 NPTXR IGFBP1 LILRB1 VCAM1 AKR1B1 IMPA1 CEP170 TBCC TES MMP13 IDI2 MUC2 MMP10 LRRC38 AP3B1 TSC22D1 TSPAN8 THSD1 LIPN NAP1L4 RIPK2 TGFBI VSIG10 ANXA11 PRSS27 IDS ROR1 LRRC25 HDGFL2 AGR2 UNC5D GZMB MMUT CYTL1 GFRAL AIF1L ARSB ERN1 SCG2 LXN IL10 PCDH7 RTP4 MRC1 GRN BCAN BDH2 STX8 CCL21 ANXA2 PNLIPRP1 SVEP1 GC BPIFB2 PNP OAF CACNB3 UBE2F LPCAT2 C1QTNF5 EDIL3 S100A14 GALP CD274 HS6ST1 DNAJB6 FAM13A PM20D1 CCL15 ADA2 LRRN1 SELL CTSE PSG4 CEBPB CA1 CNTN1 DCC SPP1 LAT2 BPHL LILRA6 PCNP SLAMF8 CXCL11 VSIR ARSA PPIE TREML2 MZB1 NRCAM ADAMTS5 RAB21 IL1RAP NEO1 HPCAL1 DRC8 LHB CD207 UPP1 CEACAM5 LRRC37A2 RASSF2 EDDM3B RNASE1 SCGB3A2 IGFBPL1 HNMT DPP7 RPL14 F2R ANGPT2 ITM2A PSAPL1 SESTD1 ARL2BP SERPINA3 GKN2 TFF1 ADGRG2 MEP1A RPE FLT4 MATN4 GRIK2 NECTIN4 AGTPBP1 HPGDS RECK WWOX SFRP4 RTN4R LYZL2 CCDC50 FASLG ST3GAL1 SERPINB4 SNX9 HPSE HSBP1 NUDT16 ACE2 SIRT5 SAXO6 B3GNT7 FABP9 EDA SUSD2 KDR CCND2 MET CTSV PDZD2 RABGAP1L SULT1A1 CCL28 IFIT3 CNTN5 GPIHBP1 ACY3 PDCD1 APOH TPPP3 DCBLD2 ST6GAL1 SERPINA12 LRTM2 MME NUCB1 DLL4 CHST4 SCARF1 ACVRL1 DNAJC6 DCN DKK4 SMARCA2 CXCL5 LYPD3 CHI3L1 IGFBP6 WASHC3 POF1B MRS2 TNR ART4 HTRA1 PIP SPINK8 GPR158 PIN4 NPPA ENG IL20 PCDH9 SEZ6L2 DPY30 AOC3 RNASE4 RAB6B TNFAIP6 ADH1A FOXJ3 RELT KLK8 FOLR3 REG1A DNAJB14 ADAMTS16 CFHR3 SMPDL3A PPCS EFEMP1 LGALS3BP ADH4 NID2 CDH2 MAPK13 MXRA7 LDHA BCAM CD200R1 LCN15 ACHE IFNGR1 SOD3 FOXO3 PCDH1 XG FARSA CALCOCO2 CLEC1B NCR1 TLE5 CLEC11A EPPK1 KLHL41 GSTT1 CLUL1 CPXM1 NET1 ARHGAP25 RGMA GNAS IL6R ITPKA FGL1 RARRES2 ATXN10 SPTLC1 CDA IGSF8 PTPRB NAAA IL22 XCL1 AMD1 LGMN VSNL1 CLSTN2 EPHA4 CLU SERPINA4 S100A6 EFNA1 OTC ISG15 AGT KRT19 SIRPA TFRC KIT COL2A1 THBS2 CHL1 DEFA5 GCKR TRDMT1 CST7 PPP2R5A CNTN2 PHPT1 ITGB7 RBP5 NPR2 QSOX2 C2CD2L LRP12 SLAMF1 CCM2 CNDP1 CFH CCL5 SFRP1 THOP1 PECAM1 PLXNB2 APOE CD109 SELPLG EGLN1 CDHR1 CDHR2 CRYBB1 SNX2 MDGA1 HK2 FAIM SCARB2 LTBP3 CCL3 HDHD3 ANKMY2 IDUA TNFSF10 AHCY LUZP2 SERPINA1 CCL7 STC2 GSTA1 TPST2 OGA SLAMF6 POFUT3 LY6D FCGR2A CEACAM6 ADD1 PGLYRP1 DDHD2 ARF4 PACS2 GPCPD1 SDC1 IL12A KITLG EGF LIF ENTPD2 VAV1 REG1B SAT2 FAS PTPRZ1 TCL1A SPRY2 NRP1 PTN TGM3 MAMDC2 SERPINB6 RSPO1 IL15RA FCER1A ENPP6 SIL1 FCRL5 IDI1 NPDC1 MASP1 NAPRT CAMKK1 IGBP1 AP2A2 AHNAK ERAP1 NTNG1 APMAP PGLYRP2 VIT PKN3 P4HB SAA4 SPINK4 SMAD1 C2orf69 CDH17 FCMR PSMD9 CTSD RNASE10 CRYM CLEC6A NTM MMP12 NMB PHACTR2 CALCB CLMP LAMA4 TIMP3 TNN IST1 ITGAX BPIFA2 VAMP8 THYN1 TF SSC4D TNFRSF1A LYSMD3 DBNL HBEGF CASP9 CIT OMG MTHFSD F11 CD5 GZMH HAGH LGALS8 INSR PI3 ADA CETN3 ESYT2 NMRK1 F2 GRPEL1 PCSK2 GLT8D2 DEFA1 TREH QPCT KLK13 CXCL6 VTI1A SWAP70 SPINK6 CST5 CD40LG TNC SIGLEC5 QSOX1 BST1 CASP3 LEP GLCE SECTM1 S100G MYOM2 CD22 NID1 BLNK SH2D1A CD209 ITGB5 C6 ACRV1 GBP1 CCL17 TNFRSF17 PPT1 ACRBP CCL8 SFTPD GGPS1 ASPH CEL SUPT20H TNFAIP8 LEFTY2 FAM20A TDP1 CLINT1 IL1R1 CA2 OCLN EPHA1 ASGR2 CCL13 SFTPB GP1BA ALCAM HAVCR1 GGACT CA6 PEPD ITIH4 RBP1 ROBO4 EDA2R GFAP SEPTIN8 C1S NPTX1 IL17C CPA4 CANT1 CPM ARHGAP45 DLG3 FLRT3 EPHB4 TNFSF8 SHPK ADAMTSL5 MFAP4 MXRA8 OSCAR CBLN1 COCH IFNL1 IL5RA DSC2 TBCA BOC GNPNAT1 LTBP2 RAB1A GREM1 FLII CXCL9 MMP8 PRSS2 VNN2 IL18R1 RNASE3 TLR2 TSPAN15 THBD LILRA5 PARP1 SMTN HDGF LARGE1 TRIM3 PSRC1 NNMT CD48 YOD1 GPR37 LY96 G6PD PRKG1 SEL1L PLA2G4A MIA ADM RTN4IP1 KLK15 LTA4H TCEA2 KLK3 BANK1 ANXA1 TCN1 GLIPR1 ADH7 PSG1 FIS1 TOR1AIP1 ITIH3 REEP4 PENK MCEE ATL2 VWA1 PTS AMY2B NMI GPX7 TNFAIP3 LGALS7 PDLIM7 IGFBP7 KIR3DL1 GOLM1 EGFL6 SEZ6L PLCG2 DNMBP GPR15LG COQ7 MST1 REG3G DTYMK PLA2G1B FGFBP3 ABHD14B ICAM1 TEX101 CMC1 CD28 REG4 DDT ITGB2 SNX15 PCDH12 IL1R2 FCN1 SF3B4 FCRLB EBI3 PPME1 CRTAM NTRK3 LGALS3 NADK CD4 SOST ACAA1 ACADM HS6ST2 NTF3 CGREF1 FSTL4 CCN2 PCBP2 CHGB SLC39A14 TACC3 CD8A ERO1B BLMH CD226 RNASET2 SIGLEC9 CPVL VOPP1 IL18 PBLD PPA1 FLT3LG APOBR CLN5 PSME2 MARCO NPPB ALDH5A1 FAM3D EVL CD93 WFDC12 CHMP1A IGSF9 CASP1 CPN2 DHRS4L2 RSPO3 FOLR2 NFU1 CTHRC1 SDCCAG8 DLL1 FUT8 PLEK DDI2 GLB1 EDAR ITGAV TAFA5 NEXN BCL2 SIRPG FHIT PON2 PTPRN2 TCN2 IGF1R CTF1 TGOLN2 UBE2L6 EPGN IL10RA SPRR3 VSIG4 AKR7L CSF1 SUGP1 CAT TEC BMP6 BMP10 CTBS CD7 PCSK1 IBSP SAR1A SERPING1 KYAT1 EGFR LRP8 AZU1 KLRK1 F13B SDHB CTRL SIGLEC8 RETN CHGA HMOX2 MMP1 TNFRSF13B ATXN3 HAVCR2 PPP1R14D SAA2 GRP SUOX TBC1D17 ANXA10 VSIG2 IL33R NCAN PKDCC NCS1 EBAG9 MCFD2 ARFIP1 IGF2R FXN CEACAM20 SLTM GP6 PADI2 ACE MINDY1 CPTP FSTL1 ADAMTS8 TNFRSF11B SLC4A1 TWF2 CD302 GSTT2B PROC TDRKH NELL1 DPT SH3GLB2 ENO3 M6PR AKT3 CXCL13 PTGR1 KRT18 CFHR5 CCN5 ANGPTL1 GRAP LCN2 PKP2 DIPK2B CRYZL1
Column: sfag389_supplemental_file.xlsx-S1_Instruments-Unnamed_3

Paper: PMC13748872 (part 1 of 3)
